Paper: PMC9046804
Gene lists read by software from the paper's tables and supplementary files (Rummagene). Names were converted to human gene symbols, whatever the organism studied; row order is not kept.

Column: mmc2.xlsx-DruggablityOfCMDImmuneGenesM5M8-Unnamed_1; mmc2.xlsx-DruggablityOfCMDImmuneGenesM5M8-Unnamed_2
Caption: Multimedia component 2
Genes (31): ARID1A, CARM1, CLPTM1, CYB5D2, DNMT3A, EHMT2, FADS2, FAM234A, FTO, GALNT2, HERC1, KLF13, MADD, MARK4, NECTIN2, NFATC3, NOL3, PBX4, PEPD, PLTP, PSKH1, RAF1, RBM5, RPS6KA1, SCARB1, SEC16A, SIK3, ST3GAL4, TCEA2, WHR1, ZMIZ1

Column: mmc2.xlsx-InteractDrugCMDImmuneGenesLabel-Text_in_blue_FDA_approved_agents; mmc2.xlsx-InteractDrugCMDImmuneGenesLabel-Unnamed_1; mmc2.xlsx-InteractDrugCMDImmuneGenesLabel-Unnamed_3
Caption: Multimedia component 2
Genes (14): ARID1A, ATXN2, CARM1, DNMT3A, EHMT2, FTO, GALNT2, MARK4, PLTP, RAF1, RPS6KA1, SCARB1, SIK3, SPECC1L

Column: mmc1.xlsx-rsIDtoGeneNames-Unnamed_1
Caption: Multimedia component 1
Genes (303): ABCA1, ABCA8, ABCG8, ABO, ACSL1, ADCY5, AFF1, AKR1C4, ALDH1A2, ANK1, ANKDD1B, ANKFY1, ANKH, ANKRD31, AOC1, AP1M2, APOB, APOC4, APOE, AQP9, ARAP1, ARID1A, ARL15, ARPIN, ARPIN-AP3S2, ATG7, ATP2B1, ATXN2, ATXN7, BABAM2, BLTP3A, BMF, BOP1, BORCS8-MEF2B, BRCA2, BTNL2, BUD13, BUD23, C19orf38, CARM1, CCDC12, CCDC92, CDKAL1, CDKN2B, CEACAM20, CELSR2, CEP164, CERT1, CETP, CHMP4B, CLPTM1, CMTM6, COBLL1, CPEB3, CPEB4, CPNE4, CSGALNACT1, CSNK1G3, CSTPP1, CTCF, CTRB2, CYB5D2, CYP20A1, DAGLB, DGKB, DLEU7, DLG4, DNAH11, DNAJC13, DNAJC30, DNM3, DNMT3A, DOCK6, DOCK7, DOK7, DPY19L4, DR1, DYNC2LI1, EFCAB13, EHBP1, EHMT2, ELAPOR1, ETS1, EVI5, EYA2, F2, FADS2, FAF1, FAM13A, FAM234A, FARSA, FBRSL1, FCHSD2, FDFT1, FPR3, FRK, FRMD5, FTO, FUT2, GALNT2, GCK, GCKR, GEMIN7, GIPR, GLIS3, GLMN, GNAI3, GPAM, GPSM1, GSDMB, GSK3B, GUCY1A1, HAUS6, HAVCR1, HERC1, HERPUD1, HLA-DQA1, HLA-DQB1, HLX, HMGCR, HNF1A, HNF1B, HNF4A, HORMAD2, HOXC4, HOXC5, HSD17B13, ICA1L, IDE, IFT172, IGF2BP2, IGF2R, IL17REL, IL6R, ILF3, INHBC, INSR, ITGA1, JADE2, JAZF1, JCAD, JMJD1C, KCNJ11, KCNQ1, KDF1, KLF13, LDLR, LIPA, LIPC, LIPG, LPA, LPL, MACF1, MACO1, MADD, MAP2K7, MAP3K19, MAPK10, MAPKAPK5, MAPKBP1, MARCHF8, MARK4, MEF2B, MET, METTL15, METTL25B, MICA, MORF4L1, MRAS, MRPL33, MTARC1, MUC22, MYRF, NBEAL1, NCOA5, NDUFAF6, NECTIN2, NFATC3, NFKBIL1, NLRC5, NOA1, NOL3, NOTCH2, NOTCH4, NRBF2, NUP160, NUP93, NYNRIN, OR5D13, OR5J2, PABPC4, PAFAH1B2, PAM, PBRM1, PBX4, PCNX3, PCSK9, PDXDC1, PEAK1, PEMT, PEPD, PGS1, PHACTR1, PIK3C2A, PINX1, PITPNM2, PKD1L3, PLA2G6, PLEC, PLEKHA1, PLPP3, PLTP, PLXND1, PMFBP1, PNPLA3, POC5, PPARA, PPARG, PPP1R37, PSKH1, PSMB9, PSORS1C1, PTGFRN, R3HDM1, R3HDM2, RAB11B, RAF1, RAI1, RBM5, RBM6, RFLNA, RFX7, RNF6, RPS6KA1, RREB1, RSPO3, SCARB1, SEC16A, SIDT2, SIK3, SLC12A3, SLC12A8, SLC22A1, SLC22A2, SLC22A3, SLC30A3, SLC30A8, SLC44A4, SLCO4C1, SMAD3, SMAD6, SMARCA4, SNRPD2, SNX13, SORT1, SP4, SPC24, SPECC1L, SSPN, ST3GAL4, ST6GAL1, STAG1, SUGP1, SWAP70, SYN2, TAP1, TBL2, TBX15, TCAP, TCEA2, TCF7L2, TEX35, THADA, TMEM258, TNXB, TOMM40, TOP1, TP53INP1, TRIM64C, TRPS1, TSPAN8, TTC39B, TUBB, TXNL4B, UBASH3B, UBE2E2, UBE2L3, UBE3B, UBE3C, UBXN2B, UQCC1, USP3, WARS2, WFS1, WHR1, ZMIZ1, ZNF335, ZNF506, ZNF577, ZNF646, ZNF664, ZNRF3, ZPR1

Column: mmc1.xlsx-CardiometabolicGeneAnnotations-Gene
Caption: Multimedia component 1
Genes (256): ABCA1, ABCA8, ABCG8, ABO, ACSL1, ADCY5, AFF1, AKR1C4, ALDH1A2, ANK1, ANKDD1B, ANKH, ANKRD31, AOC1, AP1M2, APOB, APOE, ARAP1, ARID1A, ARL15, ATG7, ATP2B1, ATXN2, ATXN7, BABAM2, BLTP3A, BMF, BOP1, BRCA2, BUD13, C19orf38, CARM1, CCDC12, CCDC92, CDKAL1, CEACAM20, CELSR2, CEP164, CETP, CHMP4B, CLPTM1, CMTM6, COBLL1, CPEB3, CPEB4, CPNE4, CSGALNACT1, CSNK1G3, CSTPP1, CTCF, CTRB2, CYP20A1, DAGLB, DGKB, DLG4, DNAH11, DNAJC13, DNM3, DNMT3A, DOCK6, DOCK7, DOK7, DPY19L4, DR1, DYNC2LI1, EFCAB13, EHBP1, ELAPOR1, ETS1, EVI5, EYA2, F2, FADS2, FAF1, FAM13A, FAM234A, FARSA, FBRSL1, FCHSD2, FDFT1, FRK, FRMD5, FTO, FUT2, GALNT2, GCK, GCKR, GIPR, GLIS3, GLMN, GNAI3, GPAM, GPSM1, GSDMB, GSK3B, GUCY1A1, HAUS6, HAVCR1, HERC1, HERPUD1, HLA-DQA1, HNF1A, HNF1B, HNF4A, HORMAD2, HSD17B13, ICA1L, IDE, IFT172, IGF2BP2, IGF2R, IL17REL, IL6R, ILF3, INHBC, INSR, ITGA1, JADE2, JAZF1, JCAD, JMJD1C, KCNJ11, KCNQ1, KDF1, KLF13, LDLR, LIPA, LIPG, LOC124906010, LPA, LPL, MACF1, MACO1, MADD, MAP2K7, MAP3K19, MAPK10, MAPKAPK5, MARCHF8, MET, METTL15, METTL25B, MORF4L1, MRAS, MRPL33, MUC22, NBEAL1, NCOA5, NECTIN2, NFATC3, NFKBIL1, NLRC5, NOA1, NOL3, NOTCH2, NOTCH4, NRBF2, NUP160, NUP93, NYNRIN, OR5D13, OR5J2, PABPC4, PAFAH1B2, PAM, PBRM1, PBX4, PCNX3, PCSK9, PDXDC1, PEAK1, PEMT, PEPD, PGS1, PHACTR1, PIK3C2A, PITPNM2, PKD1L3, PLA2G6, PLEC, PLEKHA1, PLTP, PLXND1, PMFBP1, PNPLA3, POC5, PPARA, PPARG, PSKH1, PSORS1C1, PTGFRN, R3HDM1, R3HDM2, RAB11B, RAF1, RAI1, RFX7, RNF6, RPS6KA1, RREB1, SCARB1, SEC16A, SIDT2, SIK3, SLC12A3, SLC12A8, SLC22A1, SLC22A2, SLC22A3, SLC30A3, SLC30A8, SLC39A8, SLCO4C1, SMAD3, SMARCA4, SNRPD2, SNX13, SORT1, SP4, SPC24, ST3GAL4, ST6GAL1, STAG1, SUGP1, SWAP70, SYN2, TBL2, TBX15, TCAP, TCEA2, TCF7L2, THADA, TMEM258, TNXB, TOMM40, TOP1, TRIM64C, TRPS1, TSPAN8, TTC39B, TUBB, TXNL4B, UBASH3B, UBE2E2, UBE2L3, UBE3B, UBE3C, UBXN2B, UQCC1, WARS2, WHR1, ZMIZ1, ZNF335, ZNF646, ZNRF3, ZPR1

Column: mmc1.xlsx-CardiometabolicGeneAnnotations-Symbol
Caption: Multimedia component 1
Genes (255): ABCA1, ABCA8, ABCG8, ABO, ACSL1, ADCY5, AFF1, AKR1C4, ALDH1A2, ANK1, ANKDD1B, ANKH, ANKRD31, AOC1, AP1M2, APOB, APOE, ARAP1, ARID1A, ARL15, ATG7, ATP2B1, ATXN2, ATXN7, BABAM2, BLTP3A, BMF, BOP1, BRCA2, BUD13, C19orf38, CARM1, CCDC12, CCDC92, CDKAL1, CEACAM20, CELSR2, CEP164, CETP, CHMP4B, CLPTM1, CMTM6, COBLL1, CPEB3, CPEB4, CPNE4, CSGALNACT1, CSNK1G3, CSTPP1, CTCF, CTRB2, CYP20A1, DAGLB, DGKB, DLG4, DNAH11, DNAJC13, DNM3, DNMT3A, DOCK6, DOCK7, DOK7, DPY19L4, DR1, DYNC2LI1, EFCAB13, EHBP1, ELAPOR1, ETS1, EVI5, EYA2, F2, FADS2, FAF1, FAM13A, FAM234A, FARSA, FBRSL1, FCHSD2, FDFT1, FRK, FRMD5, FTO, FUT2, GALNT2, GCK, GCKR, GIPR, GLIS3, GLMN, GNAI3, GPAM, GPSM1, GSDMB, GSK3B, GUCY1A1, HAUS6, HAVCR1, HERC1, HERPUD1, HLA-DQA1, HNF1A, HNF1B, HNF4A, HORMAD2, HSD17B13, ICA1L, IDE, IFT172, IGF2BP2, IGF2R, IL17REL, IL6R, ILF3, INHBC, INSR, ITGA1, JADE2, JAZF1, JCAD, JMJD1C, KCNJ11, KCNQ1, KDF1, KLF13, LDLR, LIPA, LIPG, LPA, LPL, MACF1, MACO1, MADD, MAP2K7, MAP3K19, MAPK10, MAPKAPK5, MARCHF8, MET, METTL15, METTL25B, MORF4L1, MRAS, MRPL33, MUC22, NBEAL1, NCOA5, NECTIN2, NFATC3, NFKBIL1, NLRC5, NOA1, NOL3, NOTCH2, NOTCH4, NRBF2, NUP160, NUP93, NYNRIN, OR5D13, OR5J2, PABPC4, PAFAH1B2, PAM, PBRM1, PBX4, PCNX3, PCSK9, PDXDC1, PEAK1, PEMT, PEPD, PGS1, PHACTR1, PIK3C2A, PITPNM2, PKD1L3, PLA2G6, PLEC, PLEKHA1, PLTP, PLXND1, PMFBP1, PNPLA3, POC5, PPARA, PPARG, PSKH1, PSORS1C1, PTGFRN, R3HDM1, R3HDM2, RAB11B, RAF1, RAI1, RFX7, RNF6, RPS6KA1, RREB1, SCARB1, SEC16A, SIDT2, SIK3, SLC12A3, SLC12A8, SLC22A1, SLC22A2, SLC22A3, SLC30A3, SLC30A8, SLC39A8, SLCO4C1, SMAD3, SMARCA4, SNRPD2, SNX13, SORT1, SP4, SPC24, ST3GAL4, ST6GAL1, STAG1, SUGP1, SWAP70, SYN2, TBL2, TBX15, TCAP, TCEA2, TCF7L2, THADA, TMEM258, TNXB, TOMM40, TOP1, TRIM64C, TRPS1, TSPAN8, TTC39B, TUBB, TXNL4B, UBASH3B, UBE2E2, UBE2L3, UBE3B, UBE3C, UBXN2B, UQCC1, WARS2, WHR1, ZMIZ1, ZNF335, ZNF646, ZNRF3, ZPR1
